Paper: PMC10351386
Gene lists read by software from the paper's tables and supplementary files (Rummagene). Names were converted to human gene symbols, whatever the organism studied; row order is not kept.

Column: fimmu-14-1195382.pdf-5-Gene
Genes (5): TJP1 MUC2 TLR2 TLR4 OCLN
